Paper: PMC6013308
Source: Rummagene, which extracts columns of genes from supplementary tables. Genes are given as human symbols even where the study used another organism, and not in the table's order.

Column: v1.xml-Table_1-Gene
Genes (16): ALOX15 AMBN AMELX AQP1 AQP2 AQP5 AQP6 BTF3 DEFB1 ENAM ESRRB KLK4 TAS1R2 TAS2R38 TFIP11 TUFT1
